Paper: PMC13684846
Gene lists read by software from the paper's tables and supplementary files (Rummagene). Names were converted to human gene symbols, whatever the organism studied; row order is not kept.

Column: v1.xml-Table_5-Target_locus
Genes (14): BCL11A CCR5 CD33 CD5 CEP290 CISH CLEC12A DMD F9 HBB MYOC OTOF PCSK9 VEGFA
